Paper: PMC11570770
Source: Rummagene, which extracts columns of genes from supplementary tables. Genes are given as human symbols even where the study used another organism, and not in the table's order.

Column: CAC2-44-1374-s001.xlsx-Supplementary_Table_S1-Unnamed_9
Genes (118): SLA, MYO15B, PARP4, TENM2, VIM, COL16A1, ANXA2, TPP1, WDFY3, SLC12A7, SPTA1, IDH1, MYO1H, BDP1, SMAD4, GNAS, TNRC6A, AKAP1, RAF1, EDNRB, PARK7, GOLGA6L2, GABRA1, MYBPC2, GRIN2D, NEDD4L, SMAD7, KCNK2, PARVB, ERFE, IL1RAP, UCHL5, GPD2, ERGIC1, ALS2, CEL, TFAP2A, STIM2, CTSB, AKT2, MAZ, OXTR, UBQLN1, RYR1, TBC1D1, ABCB9, DIP2B, ATP1A3, IGF1R, IGSF9B, HDAC7, FN1, FOCAD, AKT1, ADH1C, EZH2, DNAH1, ZNF891, MYH7, DSC3, ST3GAL5, TMEM167A, HEATR6, GPR39, FOXO1, CARMIL1, WDR97, VPS13C, ATF1, PLA2G6, CRELD1, NIPBL, RELCH, ATF7IP, CSMD1, LMBRD2, SFN, SIN3A, NFIB, OTOGL, ATP2A2, SLC12A6, FAM186A, KIAA0513, MB, JAG1, CEP170B, STARD9, SMC3, NLRP3, ZNF793, CNKSR1, NTSR1, KMT2C, SOCS2, STAT3, SLC2A9, UBE2O, KAT6B, CYFIP2, PDCD2, CATSPERE, NACA, ZNF799, AGRN, COL6A6, EVI5, DIAPH3, ERICH6B, AP4S1, DLG2, PTEN, DNASE1, AHNAK2, KIF13B, ID3, HMGB1, ADGRB2

Column: CAC2-44-1374-s001.xlsx-Supplementary_Table_S2-Unnamed_9
Genes (120): TBC1D1, STIM2, AGRN, TENM2, NFIB, DIP2B, NTSR1, HMGB1, KIF13B, CEP170B, ST3GAL5, DIAPH3, ADH1C, PDCD2, GOLGA6L2, NEDD4L, RAF1, ATP1A3, COL6A6, CARMIL1, FAM186A, GPD2, VIM, ADGRB2, SLC12A6, EZH2, ATP2A2, JAG1, NACA, ALS2, ID3, TNRC6A, UBQLN1, UCHL5, COL16A1, AP4S1, TMEM167A, RELCH, IL1RAP, DLG2, GRIN2D, OTOGL, IDH1, ZNF891, SOCS2, AKT2, EDNRB, MYBPC2, SMC3, MB, WDFY3, AKT1, SPTA1, PARP4, PTEN, ATF1, ANXA2, SIN3A, CRELD1, ZNF799, KAT6B, NLRP3, SLA, PARK7, ERICH6B, CATSPERE, IGSF9B, SMAD7, STARD9, TPP1, GPR39, CYFIP2, FOCAD, BDP1, MAZ, MYO1H, SMAD4, SLC2A9, FN1, HDAC7, SLC12A7, VPS13C, CSMD1, ATF7IP, DNASE1, IGF1R, LMBRD2, CEL, KIAA0513, EVI5, ZNF793, NIPBL, ABCB9, DNAH1, MYO15B, MYH7, ERFE, CTSB, KMT2C, GABRA1, PARVB, RYR1, ERGIC1, WDR97, AKAP1, CNKSR1, OXTR, STAT3, SFN, UBE2O, KCNK2, PLA2G6, DSC3, AHNAK2, GNAS, HEATR6, TCAF2, FOXO1, TFAP2A, YBX1

Column: CAC2-44-1374-s001.xlsx-Supplementary_Table_S3-Unnamed_7
Genes (6): ASPM, CDKN1C, FAT3, FAP, KDR, CTNNA2

Column: CAC2-44-1374-s001.xlsx-Supplementary_Table_S4-Unnamed_9
Genes (67): PIK3R1, CTNNA2, SETD1B, SFPQ, NUP98, FAT3, MAP2K1, LATS2, CTNND2, BRCA2, AKT2, BRD4, CHIC2, STAG1, ZCCHC8, HNF1A, GNAS, JAK1, NACA, FOXP1, SRC, ERBB3, NIN, PCM1, MUC4, AFF1, CASP8, ZMYM2, EPCAM, RAF1, NFIB, WNK2, ETV6, BAZ1A, SH2B3, KMT2C, MYH9, FBXO11, CSMD3, HOOK3, RAD21, ELF3, AFDN, SMARCA4, SOX21, ARHGEF12, SMO, SMAD3, RUNX1, MN1, DIP2B, PER1, ARHGEF10L, KAT6B, SMARCE1, EIF3H, CTNNB1, EPS15, NCOR2, PICALM, RBM15, FES, ELL, STAT6, PTPRT, NRG1, BIRC6

Column: CAC2-44-1374-s001.xlsx-Supplementary_Table_S4-Unnamed_10
Genes (17): SMAD4, FGFR1, CYLD, SMAD7, EGFR, EZH2, CD274, RUNX1, CDH1, TP53, NDRG1, AKT1, CTNNB1, HIF1A, STAT3, ZEB1, FOXO1

Column: CAC2-44-1374-s001.xlsx-Supplementary_Table_S5-Unnamed_9
Genes (791): ADGRA1, ANKRD1, POU2F1, BASP1, ZNF713, CA5A, NEU3, SVIL, ZNRF2, ABCA5, HSF1, SYNJ2, ZNF729, OSBPL9, FCAMR, RTL6, AFAP1L2, MRM2, MROH2A, LCORL, TRPM6, TPCN2, TBK1, LOXHD1, GLB1L3, PGM5, RXRA, SLC16A3, RYR3, PDIK1L, SDC2, ADIPOQ, CD72, SNAP23, ADCY9, KCNAB1, LRRFIP2, MIA2, LIPE, FRY, EPHA6, BUD23, GRK4, TESPA1, GHR, PDXDC1, CAPN2, SART3, SIN3A, TRIM62, ETFA, C1orf105, SLCO1A2, SECTM1, SLC9D1, SMOX, BARHL2, SORCS2, SLC8A3, PELI1, FAM149A, EP400, IL20RA, MYH6, PPARGC1B, WDR89, ITGA9, INIP, AP4S1, RALGAPA2, UBE2S, SMCR8, USP40, CARM1, CYFIP1, WASHC2C, ST7, CDKL1, HYAL2, STX2, SLC16A5, ANO3, PARP8, FCAR, AGAP3, GATM, ABCB1, TRIM2, FGFR1OP2, PAFAH1B1, TDG, DMTF1, ZSCAN29, COL9A1, DNAH9, PRR36, SPATA13, SERPINB1, HCK, PAIP1, SLC49A3, ACTG1, COL6A6, PLK3, JRK, CALU, UBR4, B3GALNT1, GPATCH8, ARHGDIG, TNRC6A, HEATR6, FLNB, NAP1L4, IRX3, ANKRD11, B4GALT3, LGALS8, GPR6, TTC39C, CFAP57, AGO3, PARK7, MVB12B, GRHPR, SRFBP1, NWD1, REXO1, NRDE2, MUC19, SLC44A2, SLC23A2, RASL10B, CORO2A, TLR2, UBE2V1, TXNDC16, TEKT3, AGBL4, TNFRSF10A, KANSL1, ASCC1, MOB1B, UBE2O, PTK2, PGPEP1L, MBTPS1, WDR5, TXNL4B, CMIP, ERC2, TOP2B, QPCTL, SNTG1, SNX19, PIWIL3, DSG3, SVOP, ZNF45, PSG4, GNAT3, TMEM259, MGLL, TBC1D1, POU2F2, CEP95, ANK3, TM9SF1, USP49, PPFIA2, YWHAZ, EEF1B2, DPP10, USP43, IQSEC1, PLCB4, PPP2R5E, PLPPR2, HSD17B11, TRIML2, SLC37A1, FAM89B, DMTN, ZDBF2, NEBL, ARHGAP31, HEXIM2, CHRM5, ZNF652, CARD9, ELMOD1, PRPF31, OR10A6, MYBPC2, CTSB, OPA1, BRINP1, ADGRV1, HNF1B, SEC14L5, MTRR, STAU1, DUOXA1, WDR1, HIVEP1, RCN3, NMBR, HK1, HADHA, MAPK3, NAGPA, HERC1, SKIDA1, SEPTIN2, PPME1, DENND11, EXOC6, LILRB4, VAPA, RANGAP1, WDR41, ZBTB8B, VGF, MSANTD4, FOCAD, ADAM29, CTXN3, RPL19, CDHR2, OTOGL, IRX1, TSGA13, SOCS3, ATG13, TMEM167A, POPDC1, C5AR2, SMC3, PARD3B, HYI, CD47, WDR72, MROH6, MAP1B, RELA, RASGEF1A, LPL, MAP2K3, TNS2, RRP12, SLC4A8, GRIK3, MCL1, CD247, OBSL1, CCDC83, ACACA, SERINC2, SERPINB8, OAT, OR1L1, SEC14L1, CUL2, RARB, GPR22, CD1D, SULT2B1, TNPO1, SBSPON, AGXT, KIAA0513, DGKA, GPR84, ATG9A, FN1, ARL6IP4, PLXNB2, TRDMT1, ALKBH8, POR, CRYBG1, XPR1, CYP2A7, TXNDC11, JAM3, CACNA1H, RNF212, AP1M1, GNAZ, USP42, NTF3, FGGY, SSTR1, UBE2G1, RALGAPA1, FLOT1, GOLGB1, ADH1C, TG, LIG4, COBL, TRAPPC10, CLK4, HLA-C, SEPSECS, LRRC37B, FARP2, PFKM, PPL, LRRC38, CPNE3, FMNL1, DSC3, MYH13, OR2A5, CXXC5, VPS13B, ITGB5, SIPA1L1, LAMA3, PLCB1, TEX15, TPSD1, ZBTB44, HAUS5, TRAPPC13, FDFT1, PDCD6IP, MYL1, CCR1, DUS2, PHLPP1, PHLDB3, SNAPC2, GCA, RAB34, PRMT3, KCNQ3, ENGASE, ZNF639, ATOH8, RNF111, ERGIC1, IER5L, AKAP8L, DUSP11, TMEM208, CASP2, POLR2M, ANP32B, HECTD4, ERP29, RIPOR1, COBLL1, DIPK2A, SRSF11, NARF, CYP2W1, TUBB6, CABCOCO1, AP5B1, USP30, PCK1, DPH5, OPRM1, SIRT6, SBNO2, SYNJ1, TPT1, RBM5, TRIM7, PSG9, SETD4, SMPD1, INAFM1, AKAP11, HEATR3, TMEM168, SLC38A7, VPS33B, LPIN1, ANO7, ATP6V0A2, ACAN, STARD10, LMBRD1, YTHDF3, CALHM3, COL9A2, RHNO1, PRKCH, AP2A2, ANKRD50, CPNE5, DGKG, MTMR2, TMEM269, C2orf81, DLC1, CUX2, EML3, EFEMP2, CAPN1, OXTR, TTLL8, MRAS, TASOR2, SUMF2, NFKB1, CELSR3, FIGN, LTAP1, ZNF598, TTC3, SNTA1, PTPRF, SPEG, SCPEP1, PLEKHG4B, GPC6, JAG1, EPPK1, PHF12, SH3TC2, PRKCE, NAT9, CNOT6, SCN8A, NRAP, ARNT2, ADAMTS8, JOSD1, PIGM, WFDC11, PHACTR3, KRT36, ZNF799, BLCAP, MAZ, PTPN1, ALOX5, LOX, ATF7IP, DCP1A, CDH9, ATP11A, ITGA2B, INPP5K, EPHX1, OR13A1, IMMP2L, RNF207, SLC36A4, CXCL2, BICRA, SENP2, ORAI1, TPP1, BTF3L4, IL15, ITM2C, CDH8, TBC1D30, PRDM9, C2CD2L, CMC2, CFAP65, KANSL2, TNIP1, ST8SIA5, SLC25A3, PLPPR5, UTS2B, NTMT1, LILRB3, AP2M1, LSAMP, SLC30A10, PLD1, ZNF48, AHSG, USP13, ASAP3, GCC2, UBASH3B, WDR62, CPT1A, ADRA1A, RIBC2, TRPM2, YTHDC2, TRIP10, CBARP, ZNF675, PSMG2, FER1L6, TBPL1, ZHX1, SNX13, CCDC183, RAB5C, PDE5A, USP21, MINDY1, INF2, ZBTB41, ALG12, SLC12A5, EYA1, PTPN12, SNX7, GGA3, C20orf204, CFAP221, GRSF1, COL28A1, CCHCR1, POGZ, ALDH4A1, CAGE1, SRSF4, ADAR, VAC14, PMPCA, TTC23, PLEKHS1, ST14, SASS6, IHH, UXS1, NOTCH3, HNRNPLL, GPATCH3, CTCFL, SLC35E1, KRT27, ARL4A, CENPC, PPIC, TRMU, EMCN, DISP2, TLE3, SLC12A6, KIF13B, FAM110D, LRMDA, KSR1, ABCA12, ORC4, BRSK2, C10orf90, RPS6KB1, UTP3, GOLGA6L2, PLEKHM3, CENPB, RACK1, PDCD2, TLE4, STK32A, PRSS56, USP38, ARID3A, CALM2, LRRC28, FRMD5, UBQLN1, TDRD5, ID1, ATP2A2, MYO15B, TUBGCP2, PRKCSH, SLC4A5, ATP2A3, ZNF292, RIMS4, PCNX3, TMEM144, UBE2E1, TNR, TTN, CMTR1, CCDC80, TENM2, ENG, CEP112, BRD7, HEXB, ZNHIT6, PGPEP1, PLK5, LRRC57, CLCN1, CELF2, C8orf48, TUT1, SIRT7, MKRN1, SUPT5H, ZFYVE9, PARVB, TNXB, ARHGAP15, ZNF619, STIM2, SPG7, PFKP, ZNF451, CFTR, PRRG4, PDE6A, CDH26, RHBDF1, NKTR, GABRG2, DOCK10, WDR26, ZNF461, CACNA2D4, UGGT2, SLC9B2, RFXANK, OR10G2, PFKL, ETNPPL, NMB, VPS13A, DNER, FMNL3, MAF1, TRIM28, DYNLT1, KLF18, ELAC2, PROX1, KIF21B, RCOR3, TRIM45, ACACB, ZDHHC1, CDRT15L2, C1orf174, SLC36A2, NSG2, CD1A, DYNC2H1, PARP4, CDK2AP1, RNF10, TLK1, CAMKK1, STAB2, UMODL1, TBC1D17, FOXJ3, MMP9, ABCC12, RASL11A, DAPK1, VGLL4, MYEOV, FOXP4, SUMO3, ALDH3A1, RCBTB1, COL17A1, MAP4K3, CCDC74A, ZNF222, ADGRA3, DCUN1D4, ULK1, AHNAK2, GOLGA4, CYP4X1, NAA40, CEP170B, ZNF541, CALD1, XRN1, DYNC1H1, AHNAK, EGFLAM, CD226, GOLGA3, ARL8B, ANO5, SERPINB10, FIBP, KDM3B, EDEM1, C12orf76, DMP1, ERMN, DUS3L, TNKS2, KLF9, MPP4, NIPBL, CFAP263, STK4, SLC25A48, KMT5B, ALS2, MB, USP15, GSE1, AAGAB, KCNQ4, GFRA3, SPATA31D1, MICA, SEC11C, PPFIA1, ARHGAP22, CDCP1, BRD1, CNTNAP4, SERINC3, CERS4, C8orf76, RANBP9, ZSWIM6, NTSR1, WDFY4, POGK, LRRC8E, AMFR, GCK, TTYH3, LRP5, KLHL8, TP53BP2, SGTA, OSBPL2, LTN1, OTUD7A, MAFG, ELMOD2, RWDD4, ONECUT3, USP47, RNF19A, OR4D2, LHX2, INTS10, TMED2, CPNE9, SEC24D, ZNF277, PYM1, TERF2IP, PPP1CB, DCDC2C, PRPF8, TSPAN4, FOXK2, ADGB, ASTE1, BAZ1B, SOS2, ARHGAP45, HECTD1, TSPYL1, ANO8, ELOVL1, DYSF, GNG5, IL34, TRAPPC9, CD34, COL6A1, ST13, INSR, DNAJB13, MED24, TNFAIP2, CSAD, KHNYN, EVI5, MYO1C, FAM20A, TBC1D2, RERE, ZNF845, MEIS3, EPG5, LENG9, CCP110

Column: CAC2-44-1374-s001.xlsx-Supplementary_Table_S5-Unnamed_10
Genes (36): TM9SF2, SNAI1, CHD7, FN1, WWOX, VIM, KRT7, ILF3, CDK14, MARCKS, HEY2, TIMP2, SLC8A1, TPM1, VASH1, HMGB1, YBX1, PPM1H, FOXP4, RAB5C, ANXA2, TWIST1, CARM1, SFN, PKP2, ITGB2, DHX9, MMP14, SHOX2, IGF1R, IL1RAP, VEGFA, BCL2L1, NEDD4L, RUNX2, BMP2
